Gene lists read by software from the paper's tables and supplementary files (Rummagene). Names were converted to human gene symbols, whatever the organism studied; row order is not kept.

Genes (2019): AAK1, ABCF1, ABHD14B, ABHD17A, ABI1, ABI3, ABRACL, ACADVL, ACAP1, ACAP2, ACIN1, ACP1, ACTB, ACTG1, ACTN4, ACTR2, ACTR3, ADAM10, ADAR, ADD1, ADD3, ADGRE5, ADGRG1, ADH5, ADRM1, AFF4, AGTRAP, AHNAK, AHSA1, AIMP1, AIP, AKAP13, AKAP9, AKIRIN1, AKIRIN2, AKNA, AKR1B1, ALKBH7, ALOX5AP, AMD1, ANAPC11, ANAPC16, ANAPC5, ANKRD11, ANKRD12, ANKRD28, ANKRD44, ANP32A, ANP32B, ANP32E, ANXA1, ANXA11, ANXA2, ANXA2R, ANXA5, ANXA6, ANXA7, AOAH, AP1S2, AP2B1, AP2M1, AP2S1, AP3S1, APBB1IP, APEX1, APH1A, APLP2, APMAP, APOBEC3C, APOBEC3G, APOL6, APPL1, APRT, ARAP2, ARF1, ARF4, ARF5, ARF6, ARGLU1, ARHGAP15, ARHGAP25, ARHGAP30, ARHGAP4, ARHGAP45, ARHGAP9, ARHGDIA, ARHGDIB, ARHGEF1, ARHGEF3, ARID1A, ARID1B, ARID4A, ARID4B, ARID5B, ARIH1, ARIH2, ARL2BP, ARL4C, ARL6IP1, ARL6IP4, ARL6IP5, ARLN, ARMCX3, ARPC1B, ARPC2, ARPC3, ARPC4, ARPC5, ARPC5L, ARPP19, ARRB2, ARRDC3, ASH1L, ATF3, ATF4, ATF6B, ATF7IP, ATG12, ATM, ATP1A1, ATP1B3, ATP2B1, ATP2B4, ATP5F1A, ATP5F1B, ATP5F1C, ATP5F1D, ATP5F1E, ATP5IF1, ATP5MC1, ATP5MC2, ATP5MC3, ATP5ME, ATP5MF, ATP5MG, ATP5PB, ATP5PD, ATP5PF, ATP5PO, ATP6AP2, ATP6V0B, ATP6V0E1, ATP6V1E1, ATP6V1F, ATP6V1G1, ATRAID, ATRX, ATXN1, AUP1, AURKAIP1, B2M, B4GALT1, BAG1, BANF1, BATF, BAX, BAZ1A, BAZ1B, BAZ2A, BBX, BCAP31, BCAS2, BCL11B, BCL7C, BCLAF1, BDP1, BIN1, BIN2, BIRC2, BIRC3, BIRC6, BLOC1S1, BNIP2, BNIP3L, BOD1L1, BPTF, BRD4, BRD7, BRD9, BRK1, BRWD1, BSG, BST2, BTF3, BTG1, BTG2, BTG3, BTN3A1, BTN3A2, BUB3, BUD23, BUD31, BZW1, C11orf58, C12orf57, C12orf75, C16orf54, C19orf53, C1D, C1QBP, C1orf21, C1orf56, C6orf62, C9orf78, CACYBP, CALCOCO2, CALM1, CALM2, CALM3, CALR, CAMK4, CAMLG, CAMTA1, CAND1, CANX, CAP1, CAPN2, CAPNS1, CAPZA1, CAPZA2, CAPZB, CARD8, CARHSP1, CASP1, CASP4, CASP8, CAST, CBLB, CBX3, CCAR1, CCDC107, CCDC12, CCDC186, CCDC59, CCDC66, CCDC69, CCDC85B, CCDC88C, CCM2, CCND2, CCND3, CCNDBP1, CCNH, CCNI, CCNL1, CCSER2, CCT2, CCT3, CCT4, CCT5, CCT6A, CCT7, CCT8, CD164, CD2, CD247, CD27, CD2BP2, CD37, CD3D, CD3E, CD3G, CD44, CD46, CD47, CD48, CD52, CD53, CD55, CD6, CD63, CD69, CD7, CD74, CD81, CD84, CD8A, CD8B, CD96, CD99, CDC25B, CDC26, CDC37, CDC40, CDC42, CDC42EP3, CDC42SE1, CDC42SE2, CDC5L, CDK11A, CDK11B, CDK12, CDK13, CDK2AP2, CDKN1B, CDKN2D, CDV3, CEBPB, CEBPZ, CELF1, CELF2, CEMIP2, CENPC, CEP350, CEP57, CEP78, CFAP97, CFDP1, CFL1, CFLAR, CGGBP1, CHCHD10, CHCHD2, CHD1, CHD2, CHD4, CHD6, CHD9, CHIC2, CHMP1B, CHMP2A, CHMP4A, CHMP4B, CHMP5, CHORDC1, CHST12, CHTOP, CHURC1, CIAO1, CIB1, CIRBP, CIRSR, CITED2, CKLF, CLDND1, CLEC2B, CLEC2D, CLIC1, CLIC3, CLINT1, CLK1, CLNS1A, CLPP, CLTA, CLTB, CLTC, CMC1, CMC2, CMPK1, CMTM3, CMTM6, CNBP, CNN2, CNOT1, CNOT2, CNOT4, CNOT6L, CNOT7, CNPY2, CNPY3, CNTRL, COMMD6, COMMD7, COPA, COPB1, COPE, COPS6, COPS9, COPZ1, COQ10B, CORO1A, CORO1B, COTL1, COX14, COX17, COX20, COX4I1, COX5A, COX5B, COX6A1, COX6B1, COX6C, COX7A2, COX7A2L, COX7B, COX7C, COX8A, COXFA4, CPNE1, CPNE3, CRBN, CREBBP, CREBRF, CREBZF, CREM, CRYBG1, CSDE1, CSK, CSNK1A1, CSNK1D, CSNK2A1, CSNK2B, CSRNP1, CST3, CST7, CSTB, CTCF, CTDNEP1, CTDSP1, CTNNB1, CTR9, CTSC, CTSD, CTSS, CTSW, CUTA, CWC15, CWF19L2, CXCR3, CXCR4, CYBA, CYBC1, CYC1, CYCS, CYFIP2, CYLD, CYTH1, CYTH4, CYTIP, DAD1, DAP3, DAZAP2, DBI, DBNL, DCAF5, DCAF7, DCTN3, DCTN6, DCXR, DDIT4, DDOST, DDT, DDX17, DDX18, DDX21, DDX24, DDX27, DDX39A, DDX3X, DDX46, DDX5, DDX6, DECR1, DEF6, DEK, DENND2D, DENR, DERL1, DGKZ, DGUOK, DHRS7, DHX36, DHX9, DIAPH1, DIP2A, DNAJA1, DNAJA2, DNAJB1, DNAJB14, DNAJB6, DNAJC1, DNAJC15, DNAJC19, DNAJC2, DNAJC3, DNAJC7, DNAJC8, DNMT1, DNTTIP2, DOCK10, DOCK2, DOCK8, DOK2, DPP7, DPY30, DR1, DRAP1, DSTN, DUSP1, DUSP2, DUSP4, DUT, DYNC1H1, DYNC1I2, DYNLL1, DYNLRB1, DYNLT1, EAPP, ECH1, EDF1, EEF1A1, EEF1B2, EEF1D, EEF2, EFCAB14, EFHD2, EHD1, EID1, EIF1, EIF1AX, EIF1B, EIF2A, EIF2AK1, EIF2AK2, EIF2S2, EIF2S3, EIF3A, EIF3D, EIF3E, EIF3F, EIF3G, EIF3H, EIF3I, EIF3J, EIF3K, EIF3L, EIF3M, EIF4A1, EIF4A2, EIF4A3, EIF4B, EIF4E, EIF4EBP2, EIF4G2, EIF4H, EIF5, EIF5A, EIF5B, EIF6, ELF1, ELF2, ELOB, ELOC, ELOVL5, EMB, EMC10, EMC3, EMC4, EMC6, EMC7, EMD, EML4, EMP3, ENO1, ENSA, ENY2, EOMES, EPB41, EPC1, EPS15, ERAP2, ERBIN, ERGIC2, ERGIC3, ERH, ERICH1, ERLEC1, ERP29, ERP44, ESD, ESYT1, ETFA, ETFB, ETS1, EVI2A, EVI2B, EVL, EWSR1, EZR, FAAP20, FABP5, FAM107B, FAM120A, FAM133B, FAM177A1, FAM204A, FAM32A, FAM50A, FAU, FBL, FBXO7, FBXW5, FCGR3A, FCMR, FCRL6, FDFT1, FDPS, FDX1, FERMT3, FGFBP2, FGFR1OP2, FIS1, FKBP11, FKBP1A, FKBP2, FKBP3, FKBP5, FKBP8, FLI1, FLNA, FMNL1, FNBP1, FNBP4, FNTA, FOS, FOSB, FOSL2, FOXN3, FOXP1, FRG1, FRYL, FTH1, FTL, FUBP1, FUNDC2, FUS, FXR1, FXYD5, FYB1, FYN, FYRD1, FYTTD1, G3BP1, G3BP2, GABARAPL1, GABARAPL2, GADD45B, GADD45GIP1, GAPDH, GATA3, GBP1, GBP2, GBP4, GBP5, GCC2, GDI2, GGA1, GHITM, GIMAP1, GIMAP2, GIMAP4, GIMAP7, GIT2, GLG1, GLIPR1, GLIPR2, GLOD4, GLRX, GLS, GLTP, GLUD1, GLUL, GMFG, GNAI2, GNAI3, GNAS, GNB1, GNB2, GNG2, GNG5, GNLY, GNPTAB, GOLGA4, GOLGA7, GOLGB1, GON4L, GPATCH8, GPBP1, GPR171, GPR174, GPR183, GPR65, GPRIN3, GPSM3, GPX4, GRAP2, GRB2, GRK2, GRSF1, GSDMD, GSPT1, GSTK1, GSTO1, GSTP1, GTF2A2, GTF2B, GTF3A, GTF3C6, GUK1, GYG1, GYPC, GZMA, GZMB, GZMH, GZMK, GZMM, HADHA, HAX1, HCLS1, HCST, HDAC1, HDDC2, HEBP2, HECTD1, HELZ, HERC1, HERC4, HERPUD1, HERPUD2, HEXIM1, HIF1A, HIGD2A, HINT1, HLA-A, HLA-B, HLA-C, HLA-DPA1, HLA-DPB1, HLA-DQB1, HLA-DRA, HLA-DRB1, HLA-DRB5, HLA-E, HLA-F, HM13, HMGA1, HMGB1, HMGB2, HMGN1, HMGN2, HMGN3, HMOX2, HNRNPA0, HNRNPA1, HNRNPA2B1, HNRNPA3, HNRNPAB, HNRNPC, HNRNPD, HNRNPDL, HNRNPF, HNRNPH1, HNRNPH3, HNRNPK, HNRNPL, HNRNPM, HNRNPUL1, HOPX, HP1BP3, HSBP1, HSD17B10, HSD17B11, HSP90AA1, HSP90AB1, HSP90B1, HSPA1A, HSPA1B, HSPA5, HSPA8, HSPA9, HSPB1, HSPD1, HSPE1, HSPH1, HUWE1, IAH1, ICAM3, ID2, IDH2, IDI1, IER2, IFI16, IFI27L2, IFI6, IFITM1, IFITM2, IFITM3, IFNGR1, IFRD1, IGBP1, IK, IKZF1, IKZF3, IL10RA, IL16, IL27RA, IL2RB, IL2RG, IL32, IL7R, ILF2, ILF3, IMP3, INPP5D, INTS6, IQGAP1, IQGAP2, IRF1, IRF2, IRF2BP2, IRF3, ISCA1, ISCU, ISG15, ISG20, IST1, ITGA4, ITGAL, ITGB1, ITGB1BP1, ITGB2, ITGB7, ITK, ITM2A, ITM2B, ITSN2, IVNS1ABP, JAK1, JMJD1C, JPT1, JTB, JUN, JUNB, JUND, KANSL1, KAT6A, KAT6B, KCNAB2, KDELR1, KDELR2, KDM2A, KDM5A, KDM6B, KHDRBS1, KIF2A, KIF5B, KLF13, KLF2, KLF3, KLF6, KLRB1, KLRD1, KLRG1, KMT2A, KMT2C, KMT2E, KPNB1, KRAS, KRR1, KRT10, KRTCAP2, KTN1, LAG3, LAMP1, LAMTOR1, LAMTOR2, LAMTOR4, LAMTOR5, LAPTM4A, LAPTM5, LARP7, LASP1, LAT, LBH, LBR, LCK, LCP1, LCP2, LDHA, LDHB, LENG8, LEPROTL1, LGALS1, LGALS3, LIMD2, LITAF, LLPH, LMAN1, LMAN2, LMNA, LMO4, LNPEP, LPIN1, LPIN2, LPP, LPXN, LRBA, LRP10, LRPAP1, LRRFIP1, LSM1, LSM10, LSM14A, LSM2, LSM3, LSM4, LSM5, LSM6, LSM7, LTAP1, LTB, LUC7L2, LUC7L3, LY6E, LYAR, LYPLA1, LYSMD2, LYST, M6PR, MACF1, MAF1, MAFF, MAGED2, MAGOH, MANF, MAP1LC3B, MAP3K2, MAP4, MAP4K4, MAP7D1, MAPK1, MAPK1IP1L, MAPRE1, MAPRE2, MARK3, MAT2A, MAT2B, MATK, MAX, MBD4, MBNL1, MBP, MCL1, MCRIP1, MCUB, MDH1, MDH2, MDM4, MEAF6, MECP2, MED10, MED15, MED28, MED4, MESD, METAP2, METTL23, METTL26, METTL9, MFF, MGAT1, MGAT4A, MGP, MGST3, MIA3, MIDN, MIEN1, MIER1, MIF, MKRN1, MLEC, MLF2, MMADHC, MOB1A, MORF4L1, MORF4L2, MPC2, MPG, MPHOSPH10, MPHOSPH8, MPLKIP, MRFAP1, MRFAP1L1, MRPL1, MRPL14, MRPL20, MRPL33, MRPL34, MRPL36, MRPL41, MRPL43, MRPL47, MRPL51, MRPL52, MRPL54, MRPL55, MRPL57, MRPS12, MRPS15, MRPS18C, MRPS34, MRPS5, MRPS6, MRPS7, MSN, MT1E, MT1X, MT2A, MTCH1, MTDH, MTHFD2, MTIF3, MTPN, MXD4, MYADM, MYBL1, MYCBP2, MYDGF, MYH9, MYL12A, MYL12B, MYL6, MYLIP, MYO1F, MYO1G, MZT2A, MZT2B, N4BP2L2, NAA10, NAA50, NABP1, NACA, NAMPT, NAP1L1, NAP1L4, NAPA, NASP, NBDY, NCBP2, NCK1, NCKAP1L, NCOA7, NCOR1, NDFIP1, NDUFA1, NDUFA10, NDUFA11, NDUFA12, NDUFA13, NDUFA2, NDUFA3, NDUFA5, NDUFA6, NDUFAB1, NDUFAF3, NDUFAF8, NDUFB1, NDUFB10, NDUFB11, NDUFB2, NDUFB3, NDUFB4, NDUFB5, NDUFB6, NDUFB7, NDUFB9, NDUFC1, NDUFC2, NDUFS5, NDUFS6, NDUFS7, NDUFS8, NDUFV2, NECAP2, NEDD8, NEMF, NENF, NFAT5, NFATC2, NFATC2IP, NFATC3, NFE2L2, NFKBIA, NFKBIZ, NHP2, NIFK, NIN, NIPBL, NKG7, NKTR, NLRC5, NME3, NOL7, NONO, NOP10, NOP53, NOP56, NOP58, NOSIP, NPC2, NPM1, NR3C1, NR4A2, NRBP1, NRDC, NSA2, NSD1, NSD3, NSRP1, NT5C, NT5C3A, NUB1, NUCB1, NUCB2, NUCKS1, NUCLEOLIN, NUDC, NUDT5, NUFIP2, OAZ1, OCIAD1, OCIAD2, ODC1, ODF2L, OFD1, OGA, OGT, OPTN, ORMDL1, OS9, OSBPL8, OST4, OSTC, OSTF1, OTUB1, OXNAD1, P2RY8, P4HB, PA2G4, PABPC1, PABPN1, PAFAH1B1, PAG1, PAIP2, PAK2, PAPOLA, PARK7, PARP1, PARP14, PARP8, PATL2, PAXX, PBRM1, PBXIP1, PCBP1, PCBP2, PCF11, PCGF5, PCM1, PCMT1, PCMTD1, PCNP, PCNX1, PCSK7, PDAP1, PDCD10, PDCD2, PDCD4, PDCD5, PDCD6, PDCD6IP, PDE4B, PDE7A, PDIA3, PDIA6, PDLIM2, PEBP1, PET100, PFDN1, PFDN2, PFDN5, PFN1, PGAM1, PGK1, PGLS, PHB2, PHF1, PHF11, PHF14, PHF20, PHF20L1, PHF3, PHIP, PHLDA1, PHPT1, PHYKPL, PIAS1, PIK3IP1, PIK3R1, PIM1, PIM3, PIN1, PIP4K2A, PITHD1, PITPNC1, PJA2, PKM, PLAC8, PLEK, PLEKHA1, PLEKHJ1, PLIN2, PLP2, PMAIP1, PMPCB, PNISR, PNKP, PNN, PNRC1, POLE3, POLE4, POLR1D, POLR2A, POLR2B, POLR2E, POLR2F, POLR2G, POLR2I, POLR2J, POLR2K, POLR2L, POLR3GL, POMP, PPA1, PPCS, PPDPF, PPHLN1, PPIA, PPIB, PPIG, PPM1G, PPM1K, PPP1CA, PPP1CB, PPP1CC, PPP1R10, PPP1R11, PPP1R12A, PPP1R15A, PPP1R18, PPP1R2, PPP1R7, PPP2CA, PPP2R1A, PPP2R2A, PPP2R5C, PPP2R5E, PPP3CA, PPP3CC, PPP4C, PPP4R2, PPP4R3A, PPP6C, PRDM1, PRDM2, PRDX1, PRDX2, PRDX5, PRDX6, PRELID1, PREX1, PRF1, PRKACB, PRKAR1A, PRKAR2A, PRKCB, PRKCH, PRKDC, PRKX, PRMT1, PRMT2, PRNP, PRPF38A, PRPF38B, PRPF40A, PRPF6, PRPF8, PRR13, PRRC2C, PSAP, PSIP1, PSMA3, PSMA4, PSMA5, PSMA7, PSMB1, PSMB2, PSMB4, PSMB6, PSMB7, PSMB8, PSMB9, PSMC1, PSMC3, PSMC4, PSMC5, PSMC6, PSMD11, PSMD13, PSMD2, PSMD4, PSMD6, PSMD7, PSMD8, PSME1, PSME2, PSMF1, PSMG2, PSTPIP1, PTBP1, PTBP3, PTEN, PTGDR, PTGER4, PTGES3, PTK2B, PTMA, PTMS, PTP4A1, PTP4A2, PTPN1, PTPN2, PTPN22, PTPN4, PTPN6, PTPN7, PTPRA, PTPRC, PTPRE, PUF60, PUM1, PURA, PXN, PYCARD, PYHIN1, PYURF, R3HDM2, RAB10, RAB11A, RAB11B, RAB14, RAB18, RAB1A, RAB1B, RAB21, RAB27A, RAB29, RAB2A, RAB5A, RAB5C, RAB5IF, RAB6A, RAB7A, RAB8A, RAB8B, RAB9A, RABAC1, RABGAP1L, RAC1, RAC2, RACK1, RAD21, RAD23A, RALBP1, RALGAPA1, RALY, RAN, RANBP1, RANBP2, RAP1A, RAP1B, RAP2B, RASA2, RASA3, RASAL3, RASGRP1, RASSF1, RB1CC1, RBBP4, RBBP6, RBBP7, RBCK1, RBL2, RBM17, RBM22, RBM25, RBM26, RBM3, RBM33, RBM39, RBM4, RBM5, RBM6, RBMS1, RBMX, RBPJ, RBX1, RCN2, RCSD1, RECQL, REEP5, REL, RER1, REST, REX1BD, RFC1, RGCC, RGS1, RGS10, RGS19, RGS2, RHEB, RHOA, RHOB, RHOC, RHOF, RHOG, RHOH, RICTOR, RIF1, RIOK3, RIPOR2, RNASEH2B, RNASEH2C, RNASET2, RNF10, RNF114, RNF125, RNF126, RNF149, RNF166, RNF167, RNF181, RNF19A, RNF213, RNF216, RNF7, RNH1, RNMT, RNPEPL1, RNPS1, ROCK1, ROMO1, RORA, RPA2, RPN1, RPN2, RRBP1, RSBN1, RSBN1L, RSF1, RSL1D1, RSL24D1, RSRC2, RSRP1, RTF1, RTF2, RTN4, RTRAF, RUNX3, RWDD1, S100A10, S100A11, S100A4, S100A6, S1PR4, S1PR5, SAFB, SAFB2, SAMD3, SAMD9, SAMHD1, SAMSN1, SAP18, SAP30BP, SAR1A, SARAF, SASH3, SAT1, SAT2, SBDS, SBNO1, SCAF11, SCAMP2, SCAND1, SCML4, SCP2, SDCBP, SDF2L1, SDF4, SDHA, SDHC, SEC11A, SEC11C, SEC31A, SEC61B, SEC61G, SEC62, SECISBP2, SELENOH, SELENOK, SELENOM, SELENOS, SELENOT, SELENOW, SELL, SELPLG, SEMA4D, SENP6, SERBP1, SERF2, SERINC1, SERINC3, SERP1, SERPINB1, SERPINB6, SERPINB9, SERTAD1, SET, SETD2, SETD5, SETX, SF1, SF3A1, SF3B1, SF3B2, SF3B5, SF3B6, SFPQ, SFSWAP, SFT2D1, SFT2D2, SFXN1, SH2D1A, SH2D2A, SH3BGRL, SH3BGRL3, SH3BP1, SH3BP5, SH3GLB1, SH3KBP1, SHISA5, SHOC2, SIGIRR, SIT1, SIVA1, SKAP1, SKIL, SKP1, SLA, SLAMF7, SLBP, SLC20A1, SLC25A3, SLC25A5, SLC25A6, SLC2A3, SLC38A1, SLC38A2, SLC3A2, SLC4A7, SLC75A1, SLC7A5, SLFN5, SLIRP, SLTM, SLU7, SMAD2, SMAP1, SMAP2, SMARCA2, SMARCA5, SMARCC1, SMARCC2, SMARCE1, SMC1A, SMC3, SMC4, SMC5, SMCHD1, SMDT1, SMG1, SMIM26, SMIM7, SMS, SNF8, SNRK, SNRNP200, SNRNP70, SNRPA1, SNRPB, SNRPB2, SNRPC, SNRPD1, SNRPD2, SNRPD3, SNRPE, SNRPF, SNRPG, SNRPN, SNU13, SNW1, SNX17, SNX3, SNX5, SNX6, SOCS1, SOD1, SON, SORL1, SP100, SP110, SP140, SPAG7, SPAG9, SPCS1, SPCS2, SPCS3, SPEN, SPG7, SPN, SPOCK2, SPON2, SPPL2A, SPSB3, SPTAN1, SQSTM1, SREK1, SREK1IP1, SRGN, SRI, SRP14, SRP19, SRP54, SRP72, SRP9, SRPK2, SRPRA, SRRM1, SRRM2, SRSF1, SRSF11, SRSF2, SRSF3, SRSF4, SRSF5, SRSF6, SRSF7, SRSF9, SS18L2, SSB, SSBP1, SSBP4, SSH2, SSNA1, SSR1, SSR2, SSR3, SSR4, SSU72, ST13, ST3GAL1, STAG2, STARD7, STAT1, STAT3, STAT4, STAU1, STK10, STK17A, STK17B, STK38, STK4, STMN1, STMP1, STOM, STRAP, STT3B, STUB1, SUB1, SUCLG1, SUGT1, SUMF2, SUMO1, SUMO2, SUMO3, SUN2, SUPT16H, SUPT4H1, SUPT5H, SURF4, SUZ12, SVIP, SYAP1, SYF2, SYNCRIP, SYNE1, SYNE2, SYPL1, SYTL1, SYTL2, SYTL3, SZRD1, TACC1, TADA3, TAF10, TAF1D, TAF3, TAF7, TAGAP, TAGLN2, TALDO1, TANK, TAOK3, TAP1, TAPBP, TAX1BP1, TBC1D10C, TBCA, TBCB, TBCC, TBL1XR1, TBX21, TC2N, TCEA1, TCF25, TCF7, TCP1, TECR, TERF1, TERF2IP, TES, TEX264, TFDP2, TGFB1, TGFBR2, TGFBR3, TGIF1, TGOLN2, THEMIS, THOC2, THOC7, THRAP3, THUMPD1, TIAL1, TIGIT, TIMM8B, TIMP1, TKT, TLE4, TLK1, TLN1, TM2D1, TM9SF3, TMA7, TMBIM6, TMC8, TMCO1, TMED10, TMED2, TMED4, TMED5, TMED9, TMEM109, TMEM123, TMEM147, TMEM14B, TMEM160, TMEM165, TMEM167A, TMEM179B, TMEM219, TMEM230, TMEM243, TMEM248, TMEM256, TMEM258, TMEM259, TMEM50A, TMEM50B, TMEM59, TMEM87A, TMEM9B, TMF1, TMOD3, TMPO, TMSB10, TMSB4X, TMX1, TMX4, TNFAIP3, TNFAIP8, TNFRSF1B, TNIP1, TNKS2, TNRC6B, TOB1, TOMM20, TOMM22, TOMM5, TOMM7, TOP1, TOX4, TPI1, TPM3, TPM4, TPR, TPST2, TPT1, TRA2A, TRA2B, TRABD, TRADD, TRAF3IP3, TRAM1, TRAPPC1, TRAPPC2L, TRAPPC3, TRAPPC4, TRAT1, TRIM22, TRIM33, TRIM38, TRIM44, TRIM56, TRIR, TRMT112, TSC22D3, TSC22D4, TSEN54, TSLIG1, TSPAN14, TSPO, TSPYL1, TSPYL2, TSTD1, TTC1, TTC14, TTC19, TTC3, TTC39C, TUBA1A, TUBA1B, TUBA4A, TUBB, TUBB4B, TUFM, TUT4, TWF2, TXN, TXN2, TXNDC12, TXNDC17, TXNL1, TXNL4A, TYMP, TYROBP, U2SURP, UBA2, UBA52, UBAC2, UBB, UBC, UBE2A, UBE2B, UBE2D2, UBE2D3, UBE2E3, UBE2G2, UBE2I, UBE2J1, UBE2K, UBE2L3, UBE2L6, UBE2N, UBE2S, UBE2V2, UBE3A, UBL3, UBL5, UBTF, UBXN1, UBXN4, UCP2, UFC1, UFD1, UFM1, UGP2, UHMK1, UPF2, UPF3A, UPP1, UQCR10, UQCRB, UQCRC2, UQCRFS1, UQCRH, UQCRQ, USF2, USP1, USP14, USP15, USP16, USP3, USP34, USP47, USP8, UTRN, UXT, VAMP2, VAMP5, VAMP8, VAPA, VASP, VBP1, VCP, VDAC1, VDAC2, VDAC3, VIM, VMP1, VOPP1, VPS13C, VPS26A, VPS28, VPS29, VPS35, VPS36, VPS37B, VPS4B, VSIR, VTI1B, WAC, WAPL, WAS, WASF2, WBP11, WDR1, WDR33, WDR82, WDR83OS, WIPF1, WNK1, WSB1, WTAP, XAF1, XBP1, XCL1, XCL2, XPO1, XRCC5, XRCC6, XRN1, XRN2, YAF2, YBX1, YBX3, YIPF4, YME1L1, YPEL3, YPEL5, YTHDC1, YTHDF2, YWHAB, YWHAE, YWHAH, YWHAQ, YWHAZ, YY1, ZAP70, ZBTB1, ZBTB20, ZBTB35, ZBTB38, ZBTB44, ZBTB7A, ZC3H13, ZC3H15, ZC3HAV1, ZCRB1, ZEB2, ZFAND5, ZFAND6, ZFP36, ZFP36L1, ZFP36L2, ZFR, ZMAT2, ZMYM2, ZNF148, ZNF207, ZNF22, ZNF24, ZNF276, ZNF292, ZNF331, ZNF394, ZNF428, ZNF451, ZNF638, ZNF644, ZNF655, ZNF683, ZNF706, ZNF791, ZNF800, ZNHIT1, ZRANB2, ZYX
Column: 13058_2025_1982_MOESM1_ESM.xlsx-CD8_TEM-transcript

Paper: PMC12063295 (part 2 of 2)
